Paper: PMC11592827
Source: Rummagene, which extracts columns of genes from supplementary tables. Genes are given as human symbols even where the study used another organism, and not in the table's order.

Column: cimb-46-00705.nxml-Table_3-Unnamed_0
Genes (10): AKT1 CASP3 EGFR ESR1 GSK3B IGF1R JAK2 MMP2 MMP9 SRC
